Gene lists read by software from the paper's tables and supplementary files (Rummagene). Names were converted to human gene symbols, whatever the organism studied; row order is not kept.

Genes (35): ANGPTL4, ANXA1, AREG, C3, CCL3, CCL3L3, CCL5, CD40LG, CD70, CXCL10, CXCL11, CXCL9, EREG, FASLG, FLT3LG, GAS6, GRN, GZMA, HBEGF, IFNG, IL16, IL1B, LGALS9, MIF, NAMPT, OSM, PROS1, RETN, SAA1, SPP1, TGFA, TGFB1, TNF, TNFSF12, WNT5A
Column: 12967_2022_3858_MOESM5_ESM.xlsx-Sheet1-ligand
Caption: clinical translational significance of this cluster of tumor cells. Following tumor cells classification (Fig. **5**)  Additional file 5: Cell-cell communication molecules among HLR tumor cell cluster and subgroups of myeloid cells, CD4+ T cells and CD8+ T cells identified by CellChat algorithm

Genes (28): AXL, C3AR1, CAP1, CCR1, CD27, CD4, CD44, CXCR3, EGFR, F2R, FAS, FLT3, FPR1, FPR2, FZD1, HAVCR2, IL1R2, INSR, MERTK, PTPRC, SDC1, SDC2, SDC4, SORT1, TLR4, TNFRSF12A, TNFRSF1A, TNFRSF1B
Column: 12967_2022_3858_MOESM5_ESM.xlsx-Sheet1-receptor

Genes (16): CD40, CD70, CRYGC, EGF, FASLG, FLT3, GRN, IL16, IL1A, MIF, NAMPT, OSM, PROS1, SPP1, TNF, TNFSF12
Column: 12967_2022_3858_MOESM5_ESM.xlsx-Sheet1-pathway_name

Genes (1419): A1CF, ABCF2, ABL1, ACAA1, ACO1, ADARB1, ADNP, ADNP2, AEBP2, AFF4, AGAP2, AGGF1, AGMAT, AHCTF1, AHR, AKR1A1, ANXA1, ANXA11, APEX1, APEX2, AR, ARFGAP1, ARG2, ARID3A, ARID3B, ARID5A, ARID5B, ARNT, ARNT2, ASAP3, ASCC1, ASCL2, ASH2L, ASPSCR1, ATF1, ATF2, ATF3, ATF4, ATF5, ATF6, ATF6B, ATF7, ATOH7, ATOH8, AVEN, BACH1, BACH2, BAD, BANP, BARX2, BATF, BATF3, BAX, BBX, BCL11A, BCL11B, BCL3, BCL6, BCL6B, BCLAF1, BDP1, BHLHE40, BHLHE41, BMAL1, BMAL2, BNC2, BOLL, BORCS8-MEF2B, BPTF, BRCA1, BRF1, BRF2, C19orf25, CANX, CARF, CAT, CBFA2T2, CBFB, CBX3, CBX7, CCDC25, CCN5, CCNT2, CD59, CDC5L, CDK2AP1, CEBPB, CEBPD, CEBPE, CEBPG, CEBPZ, CELF4, CELF5, CENPB, CERS2, CERS4, CERS5, CERS6, CFL2, CHD1, CHD2, CHURC1, CIC, CLK1, CLOCK, CNOT3, CNOT4, CNOT6, CPEB1, CPSF4, CPTP, CREB1, CREB3, CREB3L2, CREB3L4, CREB5, CREBL2, CREBZF, CREM, CRTC2, CRX, CSNK2B, CSTF2, CTBP1, CTBP2, CTCF, CTNNB1, CUX1, CXXC1, CYB5R1, CYCS, DAB2, DAZAP1, DBP, DDIT3, DDX20, DEAF1, DGCR8, DHX36, DIABLO, DIS3, DLX4, DMAP1, DMC1, DMRTA1, DNAJC21, DNMT1, DNMT3A, DNTTIP1, DR1, DTL, DUS3L, DUSP22, E2F1, E2F3, E2F4, E2F5, E2F6, E2F8, E4F1, EBF4, ECSIT, EDN1, EEF1D, EGR1, EGR2, EHF, EIF5A2, ELF1, ELF2, ELF3, ELF4, ELK1, ELK3, ELK4, EMX1, EMX2, ENO1, EOMES, EP300, EPAS1, ERF, ERG, ESR1, ESR2, ESRP1, ESRP2, ESRRA, ESRRG, ETFB, ETS1, ETS2, ETV1, ETV2, ETV3, ETV4, ETV5, ETV6, ETV7, EWSR1, EXO5, EXOSC3, EZH2, EZR, FAAP24, FANK1, FBXL19, FEZ1, FHL2, FIP1L1, FIZ1, FLI1, FOS, FOSB, FOSL1, FOSL2, FOXA2, FOXC1, FOXC2, FOXD2, FOXJ2, FOXJ3, FOXK1, FOXK2, FOXM1, FOXN2, FOXN3, FOXO1, FOXO3, FOXO4, FOXO6, FOXP1, FOXP2, FOXP3, FOXP4, FOXS1, FUBP1, GABPA, GABPB1, GADD45A, GAR1, GATA2, GATA3, GFI1, GIT2, GLI3, GLI4, GLIS1, GLIS2, GLIS3, GLYCTK, GMEB1, GMEB2, GOT1, GPAM, GPANK1, GPD1, GRHL1, GRHPR, GTF2A1, GTF2A2, GTF2B, GTF2F1, GTF2H3, GTF2I, GTF2IRD1, GTF3A, GTF3C2, GTF3C5, GTPBP1, GTPBP6, GZF1, H1-10, H2AZ1, H2BC15, H2BC21, HBP1, HCFC1, HCFC2, HCLS1, HDAC1, HDAC2, HDAC3, HDAC6, HDAC8, HDX, HES1, HES2, HES4, HES6, HESX1, HEY1, HEY2, HEYL, HHAT, HHEX, HIC1, HIC2, HIF1A, HIF3A, HINFP, HIRIP3, HIVEP1, HIVEP2, HIVEP3, HLCS, HLF, HLTF, HLX, HMBOX1, HMG20A, HMG20B, HMGA1, HMGB1, HMGB2, HMGB3, HMGN3, HNF1A, HNF1B, HNF4A, HNF4G, HNRNPA0, HNRNPA1, HNRNPC, HNRNPH3, HNRNPLL, HOMEZ, HOXA10, HOXA2, HOXA3, HOXA4, HOXA5, HOXA6, HOXA7, HOXA9, HOXB13, HOXB2, HOXB3, HOXB4, HOXB5, HOXB6, HOXB7, HOXB8, HOXB9, HOXC10, HOXC11, HOXC4, HOXC5, HOXC6, HOXC8, HOXC9, HOXD1, HOXD10, HOXD11, HOXD3, HOXD4, HOXD8, HOXD9, HP1BP3, HSF1, HSF2, HSF4, HSPA1L, HSPA5, HTATIP2, ID1, ID2, ID4, IKZF1, IKZF2, IKZF3, IKZF4, IKZF5, IL24, ILF2, ING3, ING4, IRF1, IRF2, IRF3, IRF4, IRF5, IRF6, IRF7, IRF8, IRF9, IRX3, IRX5, IRX6, IVD, JAZF1, JDP2, JUN, JUNB, JUND, KAT2A, KDM2A, KDM2B, KDM4A, KDM4B, KDM4C, KDM4D, KDM5A, KDM5B, KDM5D, KDM7A, KHDC4, KIF22, KLF10, KLF11, KLF12, KLF13, KLF15, KLF16, KLF2, KLF3, KLF4, KLF5, KLF6, KLF7, KLF8, KLF9, KLRG1, KMT2A, KRABD5, LARP1, LARP4, LAS1L, LBX2, LCORL, LEF1, LHX4, LMO2, LRRFIP1, LSM6, LTF, LUZP1, LYL1, MACROH2A1, MAF, MAFB, MAFF, MAFG, MAFK, MAGEF1, MAGOH, MAP4K2, MAPK1, MAX, MAZ, MBD1, MBD2, MBD4, MBNL2, MBTPS2, MCTP2, MDM2, MECP2, MED30, MEF2A, MEF2C, MEF2D, MEIS1, MEIS2, MESP1, MESP2, METTL14, METTL3, MEX3C, MGA, MIEF1, MIOS, MITF, MLX, MLXIP, MLXIPL, MNT, MORN1, MRPL1, MRPL2, MRPS25, MSC, MSI2, MSRA, MSRB3, MSX1, MTA3, MTERF1, MTF1, MTHFD1, MXD1, MXD3, MXD4, MXI1, MYBL1, MYC, MYEF2, MYLK, MYNN, MYPOP, MYRF, MZF1, NAGS, NANOG, NANOS1, NAP1L1, NCALD, NCBP2, NCOR1, NCOR2, NELFA, NELFB, NELFE, NEUROD2, NF1, NFAT5, NFATC1, NFATC2, NFATC3, NFATC4, NFE2, NFE2L1, NFE2L2, NFE2L3, NFIA, NFIB, NFIC, NFIL3, NFIX, NFKB1, NFKB2, NFYA, NFYB, NFYC, NKX3-1, NME1, NMI, NMRAL1, NNT, NOC2L, NONO, NPAS2, NPDC1, NR1D1, NR1D2, NR1H2, NR1H3, NR1H4, NR1I3, NR2C1, NR2C2, NR2E3, NR2F1, NR2F2, NR2F6, NR3C1, NR3C2, NR4A1, NR4A2, NR4A3, NR6A1, NRF1, NRL, NUAK1, NUAK2, NUCB1, NUP107, NUP133, NXPH3, ODC1, ONECUT3, OSR1, OSR2, OTUD4, OVOL1, P4HB, PARP1, PATZ1, PAX2, PAX8, PAXIP1, PBX1, PBX2, PBX3, PBX4, PCK2, PDCD11, PDLIM5, PDS5A, PEG3, PGAM2, PHF2, PHF21A, PHF8, PHLDA2, PHTF1, PICK1, PIK3C3, PIR, PITX1, PITX2, PKM, PKNOX1, PLAG1, PLAGL1, PLAGL2, PLG, PML, POLD2, POLE3, POLE4, POLI, POLR2A, POLR3A, POLR3G, POU2F1, POU2F2, POU3F3, POU5F1, POU5F1B, POU6F1, PPARA, PPARD, PPARG, PPARGC1A, PPP1R10, PPP2R3B, PPP5C, PQBP1, PRDM1, PRDM10, PRDM11, PRDM15, PRDM4, PRDM5, PRDM6, PRDX5, PRKAA1, PRKAA2, PRNP, PSMA6, PSMC2, PSMD12, PTCD1, PTPMT1, PUM3, PURA, R3HDM2, RAB14, RAB18, RAB2A, RAB7A, RAD21, RAN, RARA, RARB, RARG, RB1, RBAK, RBBP5, RBBP9, RBFOX2, RBM17, RBM22, RBM3, RBM42, RBM7, RBM8A, RBMS1, RBPJ, RCOR1, REL, RELA, RELB, REST, RFC2, RFC3, RFX1, RFX2, RFX3, RFX5, RFX7, RFXANK, RFXAP, RHOXF1, RIOK2, RLF, RNASEH2C, RNF114, RNF138, RO60, RORA, RORC, RPL35, RPL6, RPP25, RPS10, RPS4X, RPS6KA5, RREB1, RUFY3, RUNX1, RUNX2, RUNX3, RUVBL1, RXRA, RXRB, SALL1, SALL2, SAP30, SATB1, SCMH1, SCX, SEMA4A, SETBP1, SETDB1, SF1, SF3B1, SFPQ, SFT2D1, SIN3A, SIRT6, SIX5, SMAD1, SMAD2, SMAD3, SMAD4, SMAD5, SMAD6, SMAD7, SMAD9, SMAP2, SMARCA1, SMARCA4, SMARCA5, SMARCB1, SMARCC1, SMARCC2, SMC3, SMUG1, SNAI1, SNAI3, SNAPC4, SNAPC5, SND1, SNRNP70, SNRPB2, SOCS4, SOD1, SOX11, SOX12, SOX13, SOX17, SOX18, SOX4, SOX6, SOX7, SOX9, SP1, SP100, SP110, SP2, SP3, SP4, SP5, SPAG7, SPATS2, SPI1, SPIB, SPR, SRBD1, SREBF1, SREBF2, SRF, SRP9, SRRM3, SSBP3, SSRP1, STAT1, STAT2, STAT3, STAT4, STAT5A, STAT5B, STAT6, STAU2, STUB1, SUCLG1, SUPT20H, SUZ12, TAF1, TAF1A, TAF7, TAF9, TAGLN2, TAL2, TBL1XR1, TBP, TBPL1, TBX15, TBX19, TBX2, TBX21, TBX6, TCEAL2, TCF12, TCF3, TCF4, TCF7, TCF7L1, TCF7L2, TCFL5, TEAD1, TEAD2, TEAD3, TEAD4, TEF, TERF1, TERF2, TET1, TFAM, TFAP2A, TFAP4, TFCP2, TFCP2L1, TFDP1, TFDP2, TFE3, TFEB, TFEC, TFF3, TGIF1, TGIF2, THAP1, THAP11, THAP5, THOC2, THRA, THRB, TIA1, TIMELESS, TIMM44, TIMM8A, TMEM33, TOB2, TOPORS, TP53, TP73, TPI1, TPPP, TRAF4, TRIM21, TRIM24, TRIM28, TRIM33, TRIM66, TRIM69, TRIP10, TRMO, TRMT1, TRPS1, TSC22D4, TSN, TSNAX, U2AF1, UBB, UBE2K, UBE2V1, UBP1, UBTF, UBXN1, UGP2, UQCRB, USF1, USF2, USP39, UTP18, VAMP3, VDR, VENTX, VEZF1, VPS4B, VPS72, VSX1, WDR83, WRNIP1, WT1, XBP1, XPA, XRCC1, XRCC4, YBX1, YEATS4, YOD1, YWHAE, YWHAZ, YY1, YY2, ZBED1, ZBED6, ZBTB1, ZBTB11, ZBTB14, ZBTB16, ZBTB17, ZBTB18, ZBTB2, ZBTB20, ZBTB22, ZBTB24, ZBTB25, ZBTB26, ZBTB3, ZBTB32, ZBTB33, ZBTB34, ZBTB35, ZBTB37, ZBTB38, ZBTB39, ZBTB4, ZBTB40, ZBTB41, ZBTB42, ZBTB43, ZBTB44, ZBTB45, ZBTB47, ZBTB48, ZBTB49, ZBTB5, ZBTB6, ZBTB7A, ZBTB7B, ZBTB7C, ZBTB8B, ZC3H11A, ZC3H7A, ZCCHC14, ZCCHC17, ZDHHC15, ZDHHC24, ZDHHC5, ZEB1, ZEB2, ZFHX2, ZFHX3, ZFP1, ZFP14, ZFP2, ZFP28, ZFP3, ZFP30, ZFP37, ZFP41, ZFP62, ZFP64, ZFP69, ZFP82, ZFP90, ZFP91, ZFPM1, ZFX, ZHX1, ZHX2, ZHX3, ZIK1, ZKSCAN1, ZKSCAN3, ZKSCAN4, ZKSCAN5, ZKSCAN7, ZKSCAN8, ZMAT2, ZMAT4, ZMIZ1, ZNF10, ZNF100, ZNF101, ZNF107, ZNF112, ZNF114, ZNF117, ZNF12, ZNF121, ZNF124, ZNF132, ZNF133, ZNF134, ZNF135, ZNF136, ZNF138, ZNF14, ZNF140, ZNF141, ZNF143, ZNF146, ZNF148, ZNF154, ZNF155, ZNF157, ZNF16, ZNF160, ZNF165, ZNF169, ZNF17, ZNF174, ZNF175, ZNF18, ZNF180, ZNF181, ZNF182, ZNF184, ZNF189, ZNF19, ZNF195, ZNF197, ZNF2, ZNF20, ZNF200, ZNF202, ZNF205, ZNF207, ZNF208, ZNF211, ZNF212, ZNF213, ZNF214, ZNF215, ZNF217, ZNF219, ZNF22, ZNF221, ZNF222, ZNF223, ZNF224, ZNF225, ZNF226, ZNF227, ZNF229, ZNF23, ZNF230, ZNF232, ZNF233, ZNF234, ZNF235, ZNF236, ZNF239, ZNF24, ZNF248, ZNF25, ZNF250, ZNF251, ZNF253, ZNF254, ZNF256, ZNF257, ZNF26, ZNF260, ZNF263, ZNF264, ZNF266, ZNF267, ZNF273, ZNF274, ZNF275, ZNF276, ZNF28, ZNF280B, ZNF280D, ZNF281, ZNF282, ZNF283, ZNF284, ZNF285, ZNF286A, ZNF287, ZNF296, ZNF3, ZNF300, ZNF302, ZNF304, ZNF311, ZNF316, ZNF317, ZNF319, ZNF32, ZNF320, ZNF322, ZNF324, ZNF324B, ZNF326, ZNF329, ZNF331, ZNF333, ZNF334, ZNF335, ZNF337, ZNF33A, ZNF33B, ZNF34, ZNF341, ZNF343, ZNF345, ZNF35, ZNF350, ZNF354A, ZNF354B, ZNF354C, ZNF358, ZNF362, ZNF367, ZNF37A, ZNF382, ZNF383, ZNF384, ZNF385A, ZNF385D, ZNF391, ZNF394, ZNF396, ZNF397, ZNF398, ZNF404, ZNF407, ZNF408, ZNF41, ZNF410, ZNF414, ZNF415, ZNF416, ZNF417, ZNF418, ZNF419, ZNF420, ZNF426, ZNF429, ZNF43, ZNF430, ZNF431, ZNF432, ZNF433, ZNF436, ZNF438, ZNF439, ZNF44, ZNF440, ZNF441, ZNF442, ZNF443, ZNF444, ZNF445, ZNF449, ZNF45, ZNF451, ZNF454, ZNF460, ZNF461, ZNF467, ZNF468, ZNF470, ZNF471, ZNF479, ZNF48, ZNF480, ZNF483, ZNF484, ZNF485, ZNF486, ZNF490, ZNF491, ZNF492, ZNF493, ZNF496, ZNF497, ZNF500, ZNF501, ZNF502, ZNF503, ZNF506, ZNF507, ZNF510, ZNF513, ZNF514, ZNF516, ZNF517, ZNF519, ZNF521, ZNF524, ZNF525, ZNF526, ZNF527, ZNF528, ZNF529, ZNF530, ZNF532, ZNF540, ZNF541, ZNF543, ZNF544, ZNF546, ZNF547, ZNF548, ZNF549, ZNF550, ZNF551, ZNF552, ZNF554, ZNF555, ZNF556, ZNF557, ZNF558, ZNF559, ZNF561, ZNF562, ZNF563, ZNF564, ZNF565, ZNF566, ZNF567, ZNF568, ZNF569, ZNF57, ZNF570, ZNF571, ZNF572, ZNF573, ZNF574, ZNF575, ZNF577, ZNF578, ZNF579, ZNF580, ZNF581, ZNF582, ZNF583, ZNF584, ZNF585A, ZNF585B, ZNF586, ZNF587, ZNF589, ZNF592, ZNF594, ZNF595, ZNF596, ZNF597, ZNF598, ZNF599, ZNF600, ZNF605, ZNF606, ZNF607, ZNF610, ZNF611, ZNF613, ZNF614, ZNF615, ZNF616, ZNF619, ZNF620, ZNF621, ZNF622, ZNF623, ZNF625, ZNF626, ZNF627, ZNF628, ZNF629, ZNF630, ZNF639, ZNF641, ZNF646, ZNF649, ZNF652, ZNF653, ZNF654, ZNF655, ZNF658, ZNF66, ZNF660, ZNF662, ZNF664, ZNF665, ZNF667, ZNF668, ZNF669, ZNF670, ZNF671, ZNF672, ZNF674, ZNF675, ZNF676, ZNF677, ZNF678, ZNF680, ZNF681, ZNF682, ZNF683, ZNF684, ZNF687, ZNF688, ZNF689, ZNF69, ZNF691, ZNF692, ZNF696, ZNF697, ZNF699, ZNF70, ZNF700, ZNF701, ZNF704, ZNF706, ZNF707, ZNF708, ZNF709, ZNF71, ZNF710, ZNF711, ZNF713, ZNF714, ZNF717, ZNF718, ZNF721, ZNF736, ZNF74, ZNF740, ZNF746, ZNF749, ZNF75A, ZNF75D, ZNF76, ZNF761, ZNF763, ZNF764, ZNF765, ZNF766, ZNF768, ZNF77, ZNF770, ZNF771, ZNF772, ZNF773, ZNF774, ZNF775, ZNF776, ZNF777, ZNF778, ZNF780A, ZNF780B, ZNF782, ZNF784, ZNF785, ZNF786, ZNF787, ZNF789, ZNF79, ZNF790, ZNF791, ZNF792, ZNF793, ZNF799, ZNF8, ZNF80, ZNF800, ZNF805, ZNF808, ZNF81, ZNF813, ZNF814, ZNF816, ZNF821, ZNF823, ZNF829, ZNF83, ZNF830, ZNF835, ZNF836, ZNF837, ZNF84, ZNF841, ZNF844, ZNF845, ZNF846, ZNF85, ZNF853, ZNF860, ZNF875, ZNF879, ZNF880, ZNF883, ZNF891, ZNF90, ZNF91, ZNF92, ZNF93, ZNF98, ZRSR2, ZSCAN12, ZSCAN16, ZSCAN18, ZSCAN2, ZSCAN20, ZSCAN21, ZSCAN22, ZSCAN25, ZSCAN26, ZSCAN29, ZSCAN30, ZSCAN31, ZSCAN32, ZSCAN5A, ZSCAN9, ZSWIM1, ZXDA, ZXDB, ZXDC, ZZZ3
Column: 12967_2022_3858_MOESM6_ESM.xlsx-Transcription_factors-TF
Caption: of DNA binding motifs of transcription factors to infer significant gene regulation (Additional file **6**)  Additional file 6: Identification of highly expressed transcription factors and downstream regulatory genes in different tumor subgroups based on SCENIC algorithm

Genes (21): ACTA2, ALDOB, CA9, CD14, CD3E, CD8A, GNLY, IL7R, ITGAM, LYZ, MS4A1, NCAM1, NCR1, NKG7, PECAM1, S100A8, S100A9, THY1, TPSAB1, UMOD, VWF
Column: 12967_2022_3858_MOESM1_ESM.xlsx-Table_S1_1-Unnamed_1
Caption: cells and the marker genes for each cell type are shown in Additional file **1**  Additional file 1: Markers of cell types used in this study

Genes (45): ATF3, BATF, CD14, CD1C, CD40LG, CD8A, CD8B, CLEC10A, CTLA4, CXCL10, CXCL11, CXCL9, DNAJB1, FCGR3A, FLT3, FN1, FOLR2, FOS, FOXP3, GNLY, GZMA, GZMB, GZMH, GZMK, HAVCR2, HSPA1A, IFITM1, JUNB, KLRB1, LAG3, MKI67, MT1G, NKG7, PRF1, RPS4Y1, S100A8, S100A9, SELENOP, SIRAL2, SPP1, STMN1, TGFB1, TIGIT, TOP2A, TOX
Column: 12967_2022_3858_MOESM1_ESM.xlsx-Table_S1_2-Unnamed_1
Caption: cells and the marker genes for each cell type are shown in Additional file **1**  Additional file 1: Markers of cell types used in this study

Genes (12): ATF6B, ETV6, IRF7, MAFK, NFE2L1, PAX2, PPARA, STAT6, TBL1XR1, WT1, ZNF471, ZNF708
Column: 12967_2022_3858_MOESM7_ESM.txt--Cluster
Caption: to infer the biological functions of the gene regulatory networks (Fig. 5G; Additional file **7**)  Additional file 7: GO enrichment results based on different transcription factors down-regulating gene sets, respectively

Genes (30): ADM, ANGPT2, ANGPTL2, ANGPTL4, ANXA1, AREG, C3, CD40LG, CD70, CSF1, EDN1, GAS6, GRN, GZMA, HBEGF, IL16, LGALS9, MDK, MIF, NAMPT, NGF, PDGFA, PDGFD, PGF, PROS1, PTN, SPP1, TNFSF12, TNFSF13B, VEGFA
Column: 12967_2022_3858_MOESM2_ESM.xlsx-VHL_wild-ligand
Caption: numbers and interaction strength in different types of cell subpopulations (Additional file 8: Figure S**2**)  Additional file 2: Cell-cell communication molecules among all cell types identified by CellChat algorithm

Genes (28): AXL, C3AR1, CALCRL, CD27, CD4, CD44, CDH5, CSF1R, EDNRB, EGFR, F2R, F2RL3, FLT1, FPR1, HAVCR2, INSR, KDR, LILRB3, LRP1, NGFR, NUCLEOLIN, PDGFRB, PTPRC, SDC2, SDC4, SORT1, TNFRSF12A, TNFRSF13C
Column: 12967_2022_3858_MOESM2_ESM.xlsx-VHL_wild-receptor

Genes (16): CALCR, CD40, CD70, EGF, GRN, IL16, MIF, NAMPT, NGF, PROS1, PTN, RNASE2, SPP1, TNFSF12, TNFSF13B, VEGFA
Column: 12967_2022_3858_MOESM2_ESM.xlsx-VHL_wild-pathway_name

Genes (36): ADM, ANGPT2, ANGPTL2, ANGPTL4, ANXA1, APLN, AREG, BAG6, CCL15, CCL3, CCL5, CD70, CSF1, CTSG, EDN1, FGF2, GDF15, GZMA, HBEGF, IFNG, IL16, IL7, LGALS9, MDK, MIF, NAMPT, OSM, SEMA3F, SEMA3G, SPP1, TGFA, TNF, TNFSF13B, VEGFA, VEGFB, VEGFC
Column: 12967_2022_3858_MOESM2_ESM.xlsx-VHL_mutation-ligand

Genes (33): ACKR3, APLNR, CALCRL, CCR1, CD27, CD4, CD44, CDH5, CSF1R, EDNRB, EGFR, F2R, F2RL3, FGFR1, FLT1, FLT4, FPR1, HAVCR2, INSR, KDR, LILRB3, LRP1, NCR3, NUCLEOLIN, PTPRC, SDC2, SDC4, TEK, TGFBR2, TNFRSF13B, TNFRSF13C, TNFRSF1A, TNFRSF1B
Column: 12967_2022_3858_MOESM2_ESM.xlsx-VHL_mutation-receptor

Genes (14): CALCR, CD70, CRYGC, EGF, IL16, IL2, MIF, NAMPT, OSM, RNASE2, SPP1, TNF, TNFSF13B, VEGFA
Column: 12967_2022_3858_MOESM2_ESM.xlsx-VHL_mutation-pathway_name

Genes (23): ANGPTL4, ANXA1, AREG, C3, CCL3, CCL3L3, CCL5, CD70, EREG, GAS6, GRN, HBEGF, IL16, IL1B, LGALS9, MIF, NAMPT, PROS1, RETN, SAA1, SPP1, TGFB1, TNFSF12
Column: 12967_2022_3858_MOESM3_ESM.xlsx-Myeloid_cells-ligand
Caption: to perform differentiation trajectory analysis in mononuclear/macrophage system, based on the expression tendencies of FCGR**3**  Additional file 3: Cell-cell communication molecules among tumor cells and subgroups of myeloid cells, CD4+ T cells and CD8+ T cells identified by CellChat algorithm

Genes (19): AXL, C3AR1, CAP1, CCR1, CD27, CD4, CD44, EGFR, FPR1, FPR2, HAVCR2, IL1R2, INSR, MERTK, PTPRC, SDC2, SORT1, TLR4, TNFRSF12A
Column: 12967_2022_3858_MOESM3_ESM.xlsx-Myeloid_cells-receptor

Genes (11): CD70, CRYGC, EGF, GRN, IL16, IL1A, MIF, NAMPT, PROS1, SPP1, TNFSF12
Column: 12967_2022_3858_MOESM3_ESM.xlsx-Myeloid_cells-pathway_name

Genes (7): ANGPTL4, AREG, CD70, IL16, MIF, NAMPT, SPP1
Column: 12967_2022_3858_MOESM3_ESM.xlsx-CD4_T_cell-ligand

Genes (6): CD27, CD4, CD44, EGFR, INSR, SDC2
Column: 12967_2022_3858_MOESM3_ESM.xlsx-CD4_T_cell-receptor

Genes (6): CD70, EGF, IL16, MIF, NAMPT, SPP1
Column: 12967_2022_3858_MOESM3_ESM.xlsx-CD4_T_cell-pathway_name

Genes (8): ANGPTL4, CD70, FASLG, GZMA, MIF, NAMPT, SPP1, TNF
Column: 12967_2022_3858_MOESM3_ESM.xlsx-CD8_T_cell-ligand

Genes (8): CD27, CD44, F2R, FAS, INSR, SDC2, TNFRSF1A, TNFRSF1B
Column: 12967_2022_3858_MOESM3_ESM.xlsx-CD8_T_cell-receptor

Genes (6): CD70, FASLG, MIF, NAMPT, SPP1, TNF
Column: 12967_2022_3858_MOESM3_ESM.xlsx-CD8_T_cell-pathway_name

Paper: PMC9921120
